Paper: PMC4269527
Source: Rummagene, which extracts columns of genes from supplementary tables. Genes are given as human symbols even where the study used another organism, and not in the table's order.

Column: v1.xml-Table_1-Unnamed_0
Genes (7): BLTP3A, CCDC14, GPATCH1, SLC24A5, SLC45A2, TDRD12, WWOX
